Gene lists read by software from the paper's tables and supplementary files (Rummagene). Names were converted to human gene symbols, whatever the organism studied; row order is not kept.

Genes (24): ACYP1, ADD1, ATP2B4, BRPF1, CHD4, FN3KRP, GABRA3, HDAC2, HNRNPA2B1, IL1RAPL2, IST1, KCNC2, KIAA1549, KSR2, LMTK2, NEGR1, PCDH11X, RAB6A, SLC7A8, SSTR1, TENM4, TIMP2, YJU2, YWHAE
Column: supplementary_materials_pyaf057_table_s19.xlsx-Sheet1-Table_S19_Selected_top_significantly_differentially_expressed_and_hub_genes_for_association_analysis

Paper: PMC12418956
